Paper: PMC7419288
Gene lists read by software from the paper's tables and supplementary files (Rummagene). Names were converted to human gene symbols, whatever the organism studied; row order is not kept.

Column: 41525_2020_Article_140.nxml--Potential_diagnostic_gene_RefSeq_transcript_ID
Genes (6): ANK2 B3GALT6 ERCC6 GAA IGF2 JAK2
